Paper: PMC9595531
Gene lists read by software from the paper's tables and supplementary files (Rummagene). Names were converted to human gene symbols, whatever the organism studied; row order is not kept.

Column: pone.0276699.s001.docx-0-Gene_Symbol
Caption: for subcutaneous and visceral adipose can be found in S3 and S4 Figs in **S1 File**  Supplementary material to the manuscript.(DOCX)  Click here for additional data file
Genes (24): ABCA1 CD151 CRLF1 FZD7 FZD9 GPC1 GPR37 GUCY2C HCRTR1 HTR2A ITGA7 ITGAE MCAM NTSR2 OPRK1 P2RY12 PDE1B PDE1C PROKR1 PTPRS SDC1 TNFRSF21 TRPC3 VANGL1

Column: pone.0276699.s001.docx-1-Gene_Symbol
Caption: for subcutaneous and visceral adipose can be found in S3 and S4 Figs in **S1 File**  Supplementary material to the manuscript.(DOCX)  Click here for additional data file
Genes (22): ABCA1 ADRA2A ADRB3 CD151 CLDN2 EDNRA GUCY2C HCRTR2 IL17RC ITGA7 ITGA8 LGR4 LHCGR LINGO1 MCAM NTRK3 OPRD1 PDE1B PLXNB3 PTPRS RTN4RL1 TBXA2R

Column: pone.0276699.s001.docx-2-Gene_Symbol
Caption: for subcutaneous and visceral adipose can be found in S3 and S4 Figs in **S1 File**  Supplementary material to the manuscript.(DOCX)  Click here for additional data file
Genes (96): ACKR2 ACKR4 ACVR1 AMHR2 APLNR AQP1 ATP6AP2 AVPR1A AXL BDKRB1 BDKRB2 CCRL2 CD247 CD3D CD3G CD40 CD5 CD74 CD79A CD9 CD93 CDH19 CDH2 CLEC2B CSF3R CXCR2 CXCR3 CXCR4 EPHA5 ERBB3 F11R F2RL3 FCER1A FCGR1A FLT1 FPR1 FPR2 FZD1 GPR37L1 GRIN2D HJV HLA-F HMMR IFITM1 IL17RB IL18RAP IL7R ITGA1 ITGA11 ITGA4 ITGAL ITGB3 ITGB7 ITGB8 JMJD6 KCNA3 KCNJ10 KCNJ15 KIR2DL1 KIR3DL2 KIT KLRC1 KLRC2 KLRD1 KLRK1 LPAR1 LRP4 MAG MRGPRX2 MYLK2 NCR3 NEO1 NRP1 NRP2 NRXN1 NTRK2 OSMR PDGFRA PTPRZ1 ROBO2 ROR1 S1PR1 S1PR5 SDC2 SELE SELL SIRPG SLC18A2 SLC37A1 SORCS3 TACR1 TGFBR3 THBD TMEM222 TNFRSF1B TRAF2

Column: pone.0276699.s001.docx-3-Gene_Symbol
Caption: for subcutaneous and visceral adipose can be found in S3 and S4 Figs in **S1 File**  Supplementary material to the manuscript.(DOCX)  Click here for additional data file
Genes (46): ALOX5 ASGR1 ASGR2 BDKRB2 BMPR2 BOC C5AR2 CD19 CD44 CD79A CD93 CSF3R F11R F2RL3 FLT1 FPR2 FZD10 FZD7 GPR75 HRH2 IL13RA2 IL18RAP IL36R IL6R ITGA10 ITGA5 ITGB3 JMJD6 MC1R MRC2 ORAI2 OSMR PLXNA2 PVR S1PR3 SELL SIRPB1 SMO SORL1 TACR1 TGFBR1 TNFRSF12A TNFRSF17 TNFRSF1B TNFRSF9 TSPAN1

Column: pone.0276699.s001.docx-7-Receptor_s_gene_symbol
Caption: for subcutaneous and visceral adipose can be found in S3 and S4 Figs in **S1 File**  Supplementary material to the manuscript.(DOCX)  Click here for additional data file
Genes (19): APLNR BDKRB1 BMPR2 EDA2R EDNRA FZD10 GPC4 HRH1 ITGA10 LRP6 MC1R MRC2 MYLK2 NRP1 NRXN1 PLXND1 PTCH2 SLC16A4 SMO
